Paper: PMC9724269
Source: Rummagene, which extracts columns of genes from supplementary tables. Genes are given as human symbols even where the study used another organism, and not in the table's order.

Column: 12981_2022_Article_476.nxml--Outcome
Caption: of the total number of people who accessed HIV-care at the site in the **2**  Key outcomes by site (n = 5223)Pre or post interventionTMC1TMC2TMC3TMC4TMC5TMC6TMC7TMC9SPC1SPC2SPC3SPC4SPC5SPC6SHC1Total
Genes (12): PCSK2, PCSK4, PCSK5, PCSK6, SHC1, TMC1, TMC2, TMC3, TMC4, TMC5, TMC6, TMC7
